Paper: PMC11416654
Source: Rummagene, which extracts columns of genes from supplementary tables. Genes are given as human symbols even where the study used another organism, and not in the table's order.

Column: mmc1.xlsx-Table_S2-Gene
Genes (67): ADAM10, ADAM17, ADAM9, AKT1, ANKRD9, APC, APP, ARF1, ATOX1, ATP7A, ATP7B, BACE1, CASP3, CCDC22, CCND1, CCS, CDKN2A, COMMD1, COX11, COX17, COX19, CUTC, DLAT, DLD, FDX1, FOXO1, FOXO3, GLS, GSK3B, JUN, LIAS, LIPT1, MAPT, MDM2, MT1A, MT1B, MT1E, MT1F, MT1G, MT1H, MT1X, MT2A, MT3, MT4, MTF1, MTF2, PDHA1, PDHB, PIK3CA, PRND, PRNP, PTEN, SCO1, SCO2, SLC11A2, SLC31A1, SLC31A2, SOD1, SOD3, SP1, STEAP1, STEAP2, STEAP3, STEAP4, TP53, XAF1, XIAP

Column: mmc1.xlsx-Table_S3-Gene
Genes (53): ADAM10, ADAM17, ADAM9, AKT1, ANKRD9, APP, ATOX1, ATP7A, ATP7B, BACE1, CCDC22, CCND1, CDKN2A, COMMD1, COX11, COX17, DLAT, DLD, FDX1, FOXO1, FOXO3, GLS, GSK3B, JUN, LIAS, LIPT1, MAPT, MDM2, MT1B, MT1E, MT1H, MT1X, MT2A, MT3, MT4, MTF1, MTF2, PDHA1, PIK3CA, PRND, PTEN, SCO1, SCO2, SLC11A2, SLC31A1, SLC31A2, SOD1, SP1, STEAP1, STEAP3, TP53, XAF1, XIAP

Column: mmc1.xlsx-Table_S4-Gene
Genes (53): ADAM10, ADAM17, ADAM9, AKT1, ANKRD9, APP, ATP7A, ATP7B, BACE1, CASP3, CCDC22, CCS, CCT4, CDKN2A, COX11, COX17, COX19, CUTC, DLAT, DLD, FOXO1, FOXO3, GLS, JUN, LIAS, LIPT1, MAPT, MDM2, MT1E, MT1G, MT1H, MTF1, MTF2, PDHA1, PDHB, PGAM4, PIH1D2, PRND, SCO1, SCO2, SLC11A2, SOD1, SOD3, SP1, STEAP1, STEAP2, STEAP4, STH, TOM1L1, TP53, TYMP, XAF1, XIAP
